Paper: PMC9630795 (part 1 of 2)
Gene lists read by software from the paper's tables and supplementary files (Rummagene). Names were converted to human gene symbols, whatever the organism studied; row order is not kept.

Column: mmc1.xlsx-Row_data_analysis-samples_code
Caption: Supplemental Table S1
Genes (2494): AAAS AAK1 AAR2 AARS1 AATF ABCD2 ABCD3 ABCE1 ABCF1 ABCF2 ABCF3 ABHD11 ABI1 ABI2 ABLIM1 ACACA ACACB ACBD3 ACIN1 ACLY ACO1 ACOT9 ACSL3 ACTA1 ACTA2 ACTB ACTBL2 ACTC1 ACTG1 ACTG2 ACTN1 ACTN4 ACTR3 ADAM9 ADAMTS1 ADAR ADD1 ADD3 ADNP ADRM1 AFAP1 AFF1 AFF4 AFG2A AFG2B AGAP1 AGAP3 AGFG1 AGO2 AGPS AGTPBP1 AHCTF1 AHCY AHCYL1 AHNAK AHNAK2 AHR AHSA1 AHSG AIMP2 AK1 AKAP1 AKAP12 AKAP13 AKAP17A AKAP8 AKAP8L AKAP9 AKR1C1 AKR1C2 AKR1C3 ALB ALDH18A1 ALDOA ALG1 ALG13 ALMS1 ALX4 AMER1 ANAPC1 ANAPC4 ANKHD1 ANKLE2 ANKRD11 ANKRD17 ANKRD50 ANKS1A ANLN ANP32E ANXA1 ANXA2 ANXA5 AP1B1 AP1M1 AP2A1 AP2B1 AP3B1 AP3D1 AP3M1 AP3S1 AP3S2 APC APEX1 API5 APRT ARAF ARAP1 ARCN1 ARF3 ARF4 ARFGAP1 ARFGAP2 ARGLU1 ARHGAP1 ARHGAP17 ARHGAP18 ARHGAP21 ARHGAP35 ARHGAP4 ARHGAP5 ARHGEF16 ARHGEF17 ARHGEF18 ARHGEF2 ARHGEF40 ARHGEF7 ARID1A ARID2 ARL1 ARL6IP4 ARL6IP5 ARMC6 ARPC2 ARPIN ASCC3 ASF1A ASF1B ASH1L ASNS ASPH ASPM ASS1 ATAD2 ATAD2B ATAD3A ATAD3B ATAD3C ATAD5 ATE1 ATF1 ATF6B ATF7 ATF7IP ATG2B ATG3 ATG4B ATN1 ATP1A1 ATP2A2 ATP5F1A ATP5F1C ATP5IF1 ATP5MF ATP5MK ATP6V1A ATPAF1 ATRX ATXN10 ATXN2 ATXN2L AURKA AURKAIP1 AURKB AVEN BABAM1 BABAM2 BAG1 BAG2 BAG3 BAIAP2 BAIAP2L1 BAP1 BASP1 BAZ1A BAZ1B BAZ2A BCAR1 BCAR3 BCAS2 BCCIP BCL9L BCLAF1 BCOR BCR BICC1 BIN1 BMS1 BOD1L1 BOLA2 BOP1 BPNT1 BPTF BRAP BRD2 BRD3 BRD4 BRD7 BRD8 BRD9 BRDT BRIX1 BRPF1 BTAF1 BTF3 BUB1B BUB3 BUD23 BUD31 BYSL BZW1 C11orf98 C19orf33 C1orf167 C1orf174 C1orf198 C1orf35 C1orf52 C8orf33 C9orf78 CAAP1 CACNA1H CACTIN CACUL1 CACYBP CAD CALD1 CALM1 CALR CALU CAMSAP1 CAMSAP2 CANX CAPG CAPN1 CAPN2 CAPRIN1 CAPZA1 CAPZB CARM1 CARMIL1 CARS1 CAST CAVIN1 CBL CBX2 CBX3 CBX5 CBX8 CC2D1A CCAR1 CCAR2 CCDC124 CCDC174 CCDC25 CCDC43 CCDC47 CCDC50 CCDC59 CCDC6 CCDC77 CCDC85C CCDC86 CCDC88A CCER1 CCN1 CCNB1 CCNH CCNK CCNL1 CCNL2 CCNT1 CCS CCT2 CCT3 CCT4 CCT5 CCT6A CCT7 CCT8 CD2AP CD2BP2 CD44 CDC123 CDC20 CDC25C CDC27 CDC37 CDC40 CDC42 CDC42BPB CDC42EP4 CDC5L CDC73 CDCA2 CDCA5 CDCA8 CDK1 CDK11B CDK12 CDK13 CDK2 CDK3 CDK4 CDK5RAP1 CDK5RAP2 CDK6 CDK7 CDKAL1 CDKN2A CDKN2AIP CDV3 CEBPB CEBPZ CENPB CENPF CENPH CEP128 CEP131 CEP152 CEP170 CEP170B CEP192 CEP350 CEP41 CEP43 CEP55 CEP57 CEP63 CEP72 CEP85 CERS2 CFAP36 CFDP1 CFL1 CHAF1A CHAMP1 CHD1 CHD3 CHD4 CHD5 CHD6 CHD7 CHD8 CHD9 CHERP CHKA CHLSN CHML CHMP2B CHMP4B CHMP5 CHORDC1 CHST7 CHTOP CIAO3 CIAPIN1 CIC CIP2A CIRSR CIT CIZ1 CKAP4 CKAP5 CKB CLASP1 CLIC1 CLINT1 CLIP1 CLK3 CLNS1A CLTC CLUH CMIP CMPK1 CMSS1 CMTR1 CNN2 CNN3 CNOT1 CNOT11 CNOT12 CNOT2 CNP CNTROB COBL COG3 COIL COL1A1 COL2A1 COL5A1 COL5A2 COL6A3 COMMD4 COMMD8 COMMD9 COPA COPB1 COPG1 COPG2 COPS3 COPS7A COPZ1 CORO1B CORO1C CPEB4 CPNE1 CPNE3 CPNE8 CPS1 CPSF2 CPSF4 CPSF6 CPSF7 CPT1A CREB1 CRIP1 CRIP2 CRK CRKL CRTC1 CRTC3 CRYBG1 CSDE1 CSE1L CSNK1A1 CSNK1D CSNK1E CSNK2A2 CSNK2B CSRP1 CSTF2 CSTF2T CTBP2 CTCF CTDSP1 CTIF CTNNA1 CTNNA2 CTNNBL1 CTNND1 CTPS1 CTR9 CTTN CTTNBP2NL CUEDC2 CUL4A CUL4B CWC15 CWC22 CWC25 CWC27 CWF19L1 CWF19L2 CYFIP1 DAB2 DAPK3 DAXX DAZAP1 DBN1 DBNL DBT DCAF13 DCP1A DCPH1 DCTN1 DCTN5 DDRGK1 DDX1 DDX10 DDX17 DDX18 DDX19A DDX19B DDX20 DDX21 DDX23 DDX24 DDX27 DDX31 DDX39A DDX3X DDX41 DDX42 DDX46 DDX47 DDX49 DDX5 DDX50 DDX51 DDX52 DDX54 DDX55 DDX56 DDX6 DDX60 DEFB106A DEK DENND4C DHX15 DHX16 DHX29 DHX30 DHX34 DHX36 DHX37 DHX38 DHX40 DHX57 DHX8 DHX9 DIAPH1 DIAPH3 DICER1 DIDO1 DIMT1 DIP2A DIP2B DIS3 DKC1 DLG5 DLGAP5 DNAAF2 DNAJA1 DNAJA2 DNAJB1 DNAJB4 DNAJC1 DNAJC12 DNAJC13 DNAJC17 DNAJC2 DNAJC21 DNAJC7 DNAJC8 DNAJC9 DNM1L DNM2 DNMBP DNMT1 DNTTIP1 DNTTIP2 DOCK7 DPH5 DPY30 DPYSL2 DR1 DRG1 DRG2 DSG2 DSP DST DUT DVL1 DVL3 DYNC1H1 DYNC1I2 DYNC1LI1 DYNC1LI2 DYNLL1 EBNA1BP2 ECD ECPAS EDC3 EDC4 EDF1 EEF1A1 EEF1A2 EEF1B2 EEF1D EEF1E1 EEF1G EEF2 EEFSEC EFHC2 EFHD2 EFL1 EFTUD2 EGFR EGLN1 EHBP1 EHBP1L1 EHD1 EHD2 EHMT1 EHMT2 EIF2A EIF2AK2 EIF2B3 EIF2B4 EIF2B5 EIF2S1 EIF2S2 EIF2S3 EIF3A EIF3B EIF3C EIF3D EIF3E EIF3F EIF3G EIF3J EIF4A1 EIF4A3 EIF4B EIF4ENIF1 EIF4G1 EIF4G2 EIF4G3 EIF4H EIF5 EIF5A EIF5B EIF6 ELAC2 ELAVL1 ELL ELOA ELOB ELOVL1 ELP1 ELP2 ELP4 ELP6 EMD EMG1 EML4 EMSY ENAH ENO1 ENSA ENTR1 EP400 EPB41 EPB41L1 EPB41L2 EPB41L3 EPB41L5 EPC1 EPPK1 EPRS1 EPS15L1 EPS8L2 ERBIN ERC1 ERCC4 ERCC5 ERF ERH ERLIN1 ESF1 ESPL1 ESS2 ESYT1 ESYT2 ETF1 ETFA EWSR1 EXOC1 EXOC3 EXOSC10 EXOSC4 EXOSC8 EXOSC9 EYA3 EZH2 EZR FAF2 FAM107B FAM111B FAM120A FAM133B FAM13A FAM32A FAM50A FAM91A1 FARSA FARSB FASN FASTKD2 FAU FBL FBXO4 FEN1 FERMT1 FERMT2 FFAR4 FGF2 FHL1 FHOD1 FIP1L1 FIS1 FKBP15 FKBP3 FKBP4 FLAD1 FLG2 FLII FLNA FLNB FLNC FLYWCH2 FMR1 FNBP1 FNBP1L FNBP4 FNDC3A FNTA FOSL1 FOSL2 FOXK1 FRG1 FSCN1 FTSJ1 FTSJ3 FUBP1 FUBP3 FUS FXR1 FXR2 G3BP1 G3BP2 G6PD GAB1 GABPA GAK GALE GALK1 GANAB GAPDH GAPVD1 GART GATAD2A GATAD2B GBF1 GCC2 GCLM GCN1 GDI2 GEMIN4 GEMIN5 GFAP GFM1 GFPT1 GGA3 GIGYF2 GIPC1 GLE1 GLMN GLRX3 GLYR1 GMPS GNAI1 GNAI2 GNAI3 GNAS GNL1 GNL2 GNL3 GNL3L GOLGA2 GOLGA3 GOLGA4 GOLGA5 GOPC GPATCH1 GPATCH2L GPATCH4 GPATCH8 GPHN GPKOW GPN1 GPRASP1 GPRIN1 GRK2 GRK5 GRWD1 GSE1 GSK3B GSPT1 GSTM3 GSTP1 GTF2A1 GTF2B GTF2E1 GTF2E2 GTF2F1 GTF2F2 GTF2I GTF3C1 GTF3C2 GTF3C3 GTF3C4 GTF3C5 GTF3C6 GTPBP4 H1-0 H1-2 H1-4 H1-5 H2AC1 H2AC21 H2AC4 H2AX H2BC11 H2BC12 H2BC17 H2BC21 H2BC26 H2BC3 H3-3A H3C1 H3C15 H4C1 HACD3 HACL2 HARS1 HASPIN HAT1 HAUS5 HAUS6 HAUS7 HAUS8 HBA1 HBD HBS1L HCFC1 HDAC2 HDGF HDGFL2 HDLBP HEATR1 HEATR3 HEATR5A HECTD1 HERC5 HEXIM1 HGH1 HGS HIGD2A HINT1 HIRA HIVEP1 HK2 HLA-A HMCES HMGA1 HMGB1 HMGCS1 HMMR HNRNPA0 HNRNPA1 HNRNPA1L2 HNRNPA2B1 HNRNPA3 HNRNPAB HNRNPC HNRNPD HNRNPDL HNRNPF HNRNPH1 HNRNPH2 HNRNPH3 HNRNPK HNRNPL HNRNPM HNRNPR HNRNPU HNRNPUL1 HNRNPUL2 HOXC10 HP1BP3 HRNR HSD17B10 HSDL2 HSF1 HSP90AA1 HSP90AB1 HSP90B1 HSPA1A HSPA1B HSPA1L HSPA4 HSPA4L HSPA5 HSPA6 HSPA8 HSPA9 HSPB1 HSPB8 HSPD1 HSPE1 HSPH1 HTATSF1 HTRA1 HUWE1 IARS1 IARS2 IBTK ICE1 ICE2 IDH1 IFI16 IFIT1 IFIT5 IFRD2 IGBP1 IGF2BP1 IGF2BP3 IK IKBIP ILF2 ILF3 ILK ILKAP IMPDH2 INCENP INF2 ING5 INO80B INPP5F INPPL1 INTS12 INTS13 INTS3 INTS9 IPO4 IPO5 IPO7 IPO9 IQGAP1 IQGAP3 IRAK1 IRF2BP2 ISG15 IST1 ISY1 ITGB1 ITPK1 ITPR1 ITPR3 ITPRID2 IWS1 JMJD1C JMJD6 JPH1 JPT1 JPT2 JUN JUNB JUND JUP KANK2 KARS1 KAT7 KCMF1 KDM3B KHDRBS1 KHSRP KIAA1143 KIAA1671 KIDINS220 KIF11 KIF13A KIF13B KIF14 KIF15 KIF16B KIF18A KIF1B KIF1C KIF20A KIF21A KIF22 KIF23 KIF2A KIF2C KIF4A KIF5B KIFC1 KLC1 KLC2 KLF5 KMT2A KMT2D KNL1 KNOP1 KNSTRN KPNA1 KPNA2 KPNA3 KPNA4 KPNA6 KPNB1 KRI1 KRR1 KRT1 KRT10 KRT13 KRT14 KRT15 KRT16 KRT17 KRT18 KRT19 KRT2 KRT24 KRT27 KRT28 KRT3 KRT31 KRT32 KRT33A KRT33B KRT35 KRT4 KRT5 KRT6A KRT6B KRT6C KRT7 KRT72 KRT73 KRT74 KRT75 KRT76 KRT77 KRT78 KRT79 KRT8 KRT80 KRT81 KRT83 KRT84 KRT85 KRT86 KRT9 KTN1 LANCL2 LARP1 LARP1B LARP4 LARP4B LARP7 LARS1 LAS1L LASP1 LBR LDHA LDHB LEMD3 LEO1 LGALS1 LGMN LIG1 LIMA1 LIMCH1 LIMD1 LIN9 LLPH LMNA LMNB1 LMO7 LOC102724594 LPCAT1 LPL LPP LRPPRC LRRC40 LRRC47 LRRC59 LRRFIP1 LRWD1 LSG1 LSM14A LSM14B LTV1 LUC7L LUC7L2 LUC7L3 LUZP1 LY6K LYAR LYPLA2 LYPLAL1 LYSMD2 LZIC MACF1 MACROH2A1 MAGEA1 MAGED2 MAK16 MAML1 MAP1S MAP2 MAP2K3 MAP4 MAP4K4 MAP7 MAP7D1 MAP7D3 MAPK1IP1L MAPKAP1 MAPKAPK2 MAPRE1 MAPRE2 MAPT MARCKS MARK1 MARK2 MARK3 MAST3 MASTL MAT2A MATR3 MAVS MB21D2 MBD3 MBD4 MBNL1 MCAM MCCC1 MCM10 MCM2 MCM3 MCM3AP MCM4 MCM5 MCM6 MCM7 MCTP2 MDC1 MDH1 MDM2 MDN1 MECOM MED1 MED12L MED14 MED19 MED26 MEF2D MEPCE METAP2 METTL2B MFAP1 MGA MIB1 MICAL3 MICALL1 MIDEAS MIF MINK1 MISP MITF MKI67 MLH1 MLLT1 MLLT10 MLX MNAT1 MNT MOB3B MOCS2 MPHOSPH10 MPHOSPH8 MPP1 MPRIP MRE11 MRGBP MROH7 MRPL28 MRPL3 MRPL33 MRPL34 MRPL35 MRPS27 MRPS30 MRPS31 MRPS5 MRTFA MRTFB MSANTD2 MSH2 MSH3 MSH6 MSN MT-CO2 MTA1 MTA2 MTCH2 MTCL1 MTDH MTG2 MTHFD1 MTMR1 MTMR2 MTMR6 MTREX MTRR MTSS2 MTX2 MYBBP1A MYCBP2 MYH14 MYH9 MYL12B MYL6 MYO10 MYO19 MYO1B MYO1C MYO1E MYO6 MYO9B MYOF MYPN N4BP1 N4BP3 NAA10 NAA15 NAA30 NAA40 NAA50 NAB1 NACA NACC1 NAF1 NAMPT NANP NAP1L1 NAP1L4 NARS1 NASP NAT10 NAV1 NBN NBR1 NCAPD2 NCAPD3 NCAPG NCAPG2 NCAPH NCBP1 NCBP2 NCBP3 NCK1 NCOA5 NCOA6 NCOA7 NCOR1 NCOR2 NDC1 NDEL1 NDRG1 NDUFA10 NECAP2 NEDD4 NEFH NELFA NELFE NES NEXN NF1 NF2 NFATC2IP NFIA NFIC NFKB1 NFKB2 NFRKB NFX1 NGDN NHERF1 NHLRC2 NHP2 NHS NHSL3 NIBAN2 NIFK NIPBL NKAP NKAPD1 NKRF NKTR NMD3 NME2 NMT1 NOAZFP NOB1 NOC2L NOC3L NOC4L NOL10 NOL11 NOL6 NOL8 NOL9 NOLC1 NOM1 NONO NOP14 NOP16 NOP2 NOP53 NOP56 NOP58 NOP9 NOPCHAP1 NOSIP NOTCH2 NPLOC4 NPM1 NPM3 NQO1 NR2C1 NR2C2 NR3C1 NRAS NRBF2 NRDE2 NSA2 NSD2 NSD3 NSF NSFL1C NSRP1 NSUN2 NSUN5 NT5C2 NT5DC1 NTMT1 NTPCR NTSR1 NUAK1 NUBP2 NUCKS1 NUCLEOLIN NUDC NUDCD1 NUDCD2 NUDCD3 NUDT2 NUDT21 NUDT5 NUFIP2 NUMA1 NUMB NUMBL NUP107 NUP133 NUP153 NUP155 NUP160 NUP188 NUP205 NUP214 NUP42 NUP50 NUP58 NUP62 NUP85 NUP88 NUP93 NUP98 NUSAP1 NVL NXF1 NXN NYAP2 OASL OCIAD1 OCRL ODF2 OFD1 OGA OGFR OGT OLA1 ORC2 ORC5 OSBPL10 OSBPL11 OSBPL8 OSBPL9 OSMR OTUB1 OTUD4 OTUD6B OXCT1 OXSR1 P4HA1 P4HB PA2G4 PABIR2 PABPC1 PABPC4 PABPC4L PABPN1 PACS1 PAF1 PAICS PAIP1 PAIP2 PAK1IP1 PAK2 PAK3 PAK4 PALLD PALM PALM2AKAP2 PALMD PALS1 PAPOLA PARD3 PARG PARK7 PARN PARP1 PARP12 PARP2 PARVA PATL1 PAWR PAX6 PBK PBRM1 PC PCBP1 PCBP2 PCBP3 PCCA PCCB PCDH17 PCDH7 PCF11 PCID2 PCLAF PCM1 PCMT1 PCNA PCNP PCNT PDAP1 PDCD11 PDCD4 PDCD5 PDCD6IP PDCL PDCL3 PDE3A PDHA1 PDHB PDIA3 PDIA6 PDLIM1 PDLIM3 PDLIM5 PDLIM7 PDS5A PDS5B PDXDC1 PEA15 PEG10 PELO PES1 PEX14 PFAS PFDN5 PFKL PFKM PFKP PFN1 PFN2 PGAM1 PGAM5 PGK1 PGLS PGRMC2 PHACTR4 PHAX PHC3 PHF14 PHF2 PHF21A PHF3 PHF6 PHGDH PHIP PHLDB2 PICALM PIH1D1 PIK3C2B PINX1 PIP4K2A PIP4K2B PIP4K2C PIP5K1A PKM PKN2 PKP3 PLA2G4A PLAA PLCD3 PLEC PLEK2 PLEKHA2 PLEKHA5 PLEKHA7 PLIN3 PLK1 PLOD1 PLRG1 PLS3 PML PMS1 PNISR PNN POC5 POGZ POLA1 POLA2 POLD1 POLD3 POLDIP3 POLR1A POLR1B POLR1E POLR1F POLR1G POLR2A POLR2B POLR2C POLR2H POLR2M POLR3C POLRMT POM121 POM121C POP1 POP4 POP7 PPA1 PPAN PPFIA1 PPFIBP1 PPIA PPIB PPIG PPIL2 PPIL3 PPIL4 PPIP5K2 PPL PPM1G PPME1 PPP1CA PPP1CB PPP1CC PPP1R10 PPP1R12A PPP1R13L PPP1R14B PPP1R18 PPP1R2 PPP1R3A PPP1R9B PPP2CA PPP2R1A PPP2R2A PPP2R5D PPP3CB PPP4R3A PPP4R3B PPP6R1 PPP6R3 PPWD1 PQBP1 PRAMEF22 PRC1 PRCC PRDX1 PRDX2 PRDX4 PRDX5 PRDX6 PRIM2 PRKAG1 PRKAR2A PRKCI PRKDC PRKRA PRMT1 PRMT5 PRMT7 PRP4K PRPF19 PRPF3 PRPF31 PRPF38A PRPF38B PRPF4 PRPF40A PRPF6 PRPF8 PRPS1 PRR19 PRRC2A PRRC2B PRRC2C PRSS1 PRUNE1 PSIP1 PSMA4 PSMA5 PSMC1 PSMC2 PSMC3 PSMC4 PSMC5 PSMC6 PSMD11 PSMD12 PSMD14 PSMD2 PSMD3 PSMD4 PSMD5 PSMD9 PSME3 PSME3IP1 PSMF1 PSMG1 PSPC1 PTBP1 PTGES3 PTMA PTMS PTPN1 PTPN11 PTPN12 PTPN2 PTPN23 PUF60 PUM1 PUM3 PUS7 PUS7L PWP2 PXN PYGB PYGL PYM1 QRICH1 QSER1 RAB10 RAB11FIP1 RAB11FIP5 RAB13 RAB14 RAB18 RAB1A RAB1B RAB21 RAB32 RAB34 RAB35 RAB3D RAB5C RAB7A RAB8A RAB8B RAB9A RABGAP1 RABGGTB RABL6 RAC2 RACGAP1 RACK1 RAD21 RAD23B RAD50 RAI1 RAI14 RAN RANBP1 RANBP2 RANBP3 RANBP6 RANBP9 RANGAP1 RAP1A RAP1GAP2 RAP2C RAPGEF2 RAPGEF6 RAPH1 RARS1 RASAL2 RASSF8 RAVER1 RBBP6 RBBP7 RBM10 RBM12 RBM12B RBM14 RBM15 RBM17 RBM22 RBM25 RBM26 RBM27 RBM28 RBM33 RBM39 RBM4 RBM5 RBM6 RBMX2 RBPJ RC3H2 RCC1 RCC2 RCN1 RDX RECQL5 RELA REPIN1 REXO4 RFC1 RFC2 RFC3 RFC4 RFC5 RFLNB RFX1 RFX2 RFX5 RGPD1 RGPD2 RGPD3 RGPD4 RGPD5 RGPD8 RHEB RHOA RHOB RHOBTB3 RHOC RHOG RHOT2 RIF1 RIMOC1 RIMS1 RIN1 RIOK1 RIPK1 RIPK2 RMDN3 RMP64 RNF10 RNF113A RNF114 RNF169 RNF213 RNF25 RNGTT RNH1 RNMT RNPS1 RO60 ROCK1 ROCK2 RP9 RPA1 RPAP3 RPF2 RPL10 RPL10A RPL11 RPL12 RPL13 RPL13A RPL14 RPL15 RPL17 RPL18 RPL18A RPL19 RPL21 RPL22 RPL23 RPL23A RPL24 RPL26 RPL26L1 RPL27 RPL27A RPL28 RPL29 RPL3 RPL30 RPL31 RPL32 RPL34 RPL35 RPL35A RPL36 RPL36A RPL36AL RPL37 RPL37A RPL38 RPL39 RPL4 RPL5 RPL6 RPL7 RPL7A RPL7L1 RPL8 RPL9 RPLP0 RPLP2 RPN1 RPP30 RPP38 RPRD1B RPRD2 RPS10 RPS11 RPS12 RPS13 RPS14 RPS15 RPS15A RPS16 RPS17 RPS2 RPS20 RPS21 RPS23 RPS24 RPS25 RPS26 RPS27 RPS27A RPS27L RPS28 RPS29 RPS3 RPS3A RPS4X RPS5 RPS6 RPS6KA1 RPS6KA2 RPS6KA3 RPS6KA4 RPS6KB2 RPS7 RPS8 RPS9 RPSA RRAS2 RRBP1 RREB1 RRM1 RRM2 RRP1 RRP12 RRP15 RRP1B RRP36 RRP7A RRP8 RRS1 RSBN1L RSF1 RSL1D1 RSL24D1 RSRC1 RSRC2 RTCB RTF1 RTF2 RTN4 RTRAF RUFY1 RUVBL1 RUVBL2 S100A11 S100A2 S100A4 S100A6 SACK1G SACK1H SAFB SAFB2 SALL4 SAMD9 SAMHD1 SAP130 SAP30BP SAR1A SAR1B SARNP SART1 SART3 SBNO1 SCAF1 SCAF11 SCAF4 SCAMP1 SCFD1 SCLT1 SCML2 SCRIB SCRN1 SCYL2 SDAD1 SDCBP SDHA SEC13 SEC16A SEC23A SEC23IP SEC24A SEC24C SEC31A SEC61A1 SEC62 SEC63 SEH1L SELENBP1 SEMA3A SENP1 SENP3 SENP6 SEPTIN10 SEPTIN2 SEPTIN7 SEPTIN9 SERBP1 SERPINC1 SERPINH1 SESTD1 SETD1A SETD1B SETD2 SETD5 SETSIP SF1 SF3A1 SF3A3 SF3B1 SF3B2 SF3B3 SFPQ SFR1 SFSWAP SFXN1 SH2D4A SH3D19 SH3GL1 SH3KBP1 SH3PXD2B SHC1 SHCBP1 SHMT1 SHMT2 SHTN1 SIN3A SIPA1 SIPA1L1 SIRT1 SKA3 SKIC2 SKIC8 SKP1 SKP2 SLAIN2 SLC16A1 SLC16A3 SLC1A5 SLC25A10 SLC25A11 SLC25A13 SLC25A3 SLC25A5 SLC25A6 SLC26A4 SLC27A2 SLC2A1 SLC30A1 SLC38A1 SLC38A2 SLC3A2 SLC4A1AP SLC6A8 SLC7A5 SLFN5 SLK SLTM SLU7 SMAP1 SMAP2 SMARCA4 SMARCA5 SMARCAD1 SMARCC1 SMARCC2 SMARCE1 SMC2 SMC4 SMG7 SMG9 SMN1 SMNDC1 SMOC1 SMOX SMPD4 SNAP23 SNAP29 SNCA SNCB SNCG SND1 SNRNP200 SNRNP27 SNRNP40 SNRNP70 SNRPA1 SNRPC SNRPD1 SNRPD2 SNRPD3 SNRPE SNRPF SNU13 SNUPN SNW1 SNX1 SNX18 SNX2 SNX27 SNX3 SNX6 SOAT1 SON SORBS2 SOWAHC SP110 SPAG5 SPAG7 SPAG9 SPART SPATS2 SPATS2L SPDL1 SPECC1 SPEN SPICE1 SPOUT1 SPRYD3 SPTAN1 SPTBN1 SPTBN2 SQSTM1 SRA1 SRCAP SREBF1 SREK1 SREK1IP1 SRFBP1 SRGAP2 SRM SRP14 SRP54 SRP68 SRP72 SRP9 SRPK1 SRPK2 SRPRA SRPRB SRRM1 SRRM2 SRRT SRSF1 SRSF10 SRSF11 SRSF2 SRSF3 SRSF4 SRSF5 SRSF6 SRSF7 SRSF9 SS18 SSB SSH3 SSR4 SSRP1 STAM STAM2 STAMBP STAT1 STAT3 STEEP1 STIP1 STK10 STK24 STK26 STK38 STMN1 STRAP STT3A STT3B SUB1 SUGP1 SUGP2 SUGT1 SUMO1 SUN1 SUPT16H SUPT20H SURF2 SURF4 SURF6 SUSD5 SVIL SWAP70 SYAP1 SYMPK SYNCRIP SYNJ1 SYNM SYNPO SYNRG TACC1 TACC2 TACC3 TADA2B TADA3 TAF1 TAF15 TAF2 TAF3 TAF4 TAF5L TAF6 TAF7 TAF9 TAGLN TAGLN2 TAGLN3 TANC1 TARDBP TARS1 TASOR TBC1D2 TBCB TBCE TBK1 TBL1XR1 TBL2 TBL3 TCEA1 TCERG1 TCF12 TCF20 TCF25 TCHP TCOF1 TCP1 TDRD3 TEAD1 TECR TELO2 TENT4B TES TET2 TEX10 TEX264 TFCP2 TFDP1 TFEB TFIP11 TFRC TGFBI TGM2 THBS1 THG1L THOC1 THOC2 THOC3 THRAP3 THUMPD1 THUMPD3 TIMELESS TIMM50 TIPRL TJP1 TJP2 TKT TLE3 TLK2 TLN1 TLN2 TMA16 TMA7 TMEM209 TMEM33 TMEM38B TMEM63A TMOD3 TMPO TMSB10 TMSB4X TNFAIP2 TNIP1 TNPO1 TNPO3 TNRC6A TNRC6B TNS3 TOMM34 TOP1 TOP2A TOP2B TOP3A TOR1AIP1 TOX4 TP53BP1 TP53BP2 TPD52L2 TPM1 TPM2 TPM3 TPM4 TPR TPT1 TPX2 TRA2A TRA2B TRAP1 TRIM13 TRIM24 TRIM25 TRIM27 TRIM28 TRIM33 TRIML2 TRIO TRIP11 TRIP12 TRIP13 TRIP6 TRIR TRMT1 TRMT10C TRMT11 TRMT112 TRMT1L TRMT5 TRMT6 TRPS1 TSFM TSR1 TTC1 TTF1 TTI1 TTK TUBA1A TUBA1B TUBA1C TUBA3C TUBA3D TUBA3E TUBA4A TUBA8 TUBAL3 TUBB TUBB2A TUBB2B TUBB3 TUBB4A TUBB4B TUBB6 TUBG1 TUFM TUFT1 TWF1 TWF2 TXLNA TXLNG TXN TXNDC9 TXNL1 TXNRD1 TYMS U2AF2 U2SURP UBA1 UBA52 UBAC1 UBAP1 UBAP2 UBAP2L UBE2D3 UBE2I UBE2M UBE2O UBE2T UBFD1 UBN2 UBP1 UBR4 UBR5 UBTF UBXN1 UBXN6 UBXN7 UCHL5 UCK2 UGDH UGGT1 UHRF1 UIMC1 UMPS UNC13A UNC45A UNG UPF1 UPF2 UPF3B UQCRC1 UQCRC2 URB1 URB2 USO1 USP10 USP14 USP15 USP16 USP34 USP36 USP39 USP47 USP5 USP7 USP8 UTP14A UTP14C UTP18 UTP20 UTP3 UTS2 VAMP3 VAPA VAPB VARS1 VASP VBP1 VCL VCP VCPIP1 VDAC2 VDAC3 VIM VIRMA VPS72 VRK2 VTA1 VTN VWA5A WAC WAPL WARS1 WASHC2A WASHC2C WASHC4 WASL WBP11 WDHD1 WDR11 WDR12 WDR3 WDR33 WDR36 WDR41 WDR43 WDR44 WDR59 WDR6 WDR62 WDR70 WDR74 WDR75 WDR76 WIPF2 WIPI2 WIZ WNK1 WNT10B WRN WWC1 XAB2 XIAP XPO1 XPO5 XPO7 XPOT XRCC5 XRCC6 XRN1 XRN2 YAP1 YARS1 YBX1 YEATS2 YKT6 YLPM1 YTHDC2 YTHDF1 YTHDF2 YTHDF3 YWHAB YWHAE YWHAG YWHAQ YWHAZ YY1 YY1AP1 ZBTB21 ZBTB33 ZBTB7A ZBTB9 ZC3H11A ZC3H13 ZC3H14 ZC3H15 ZC3H18 ZC3H4 ZC3H7A ZC3H8 ZC3HAV1 ZC3HC1 ZCCHC10 ZCCHC17 ZDBF2 ZDHHC5 ZFC3H1 ZFP91 ZFR ZFYVE16 ZHX3 ZMAT2 ZMYM1 ZMYM3 ZMYM4 ZMYND8 ZNF106 ZNF148 ZNF207 ZNF217 ZNF280C ZNF281 ZNF318 ZNF326 ZNF384 ZNF451 ZNF512B ZNF532 ZNF592 ZNF598 ZNF609 ZNF622 ZNF638 ZNF687 ZNF830 ZRANB2 ZYX

Column: mmc1.xlsx-N-term_candidates-Gene
Caption: Supplemental Table S1
Genes (338): AAK1 AARS1 ACTB ACTG1 ADD1 ADD3 AGAP1 AGAP3 AHCTF1 AHCYL1 AHNAK2 AKAP13 AKAP8L ANXA2 AP1B1 AP3B1 ARFGAP1 ARHGAP1 ARHGAP18 ARHGAP35 ARHGEF18 ARL6IP4 ATE1 ATP2A2 AURKAIP1 BCAR3 BRD2 BRD3 BRD4 BUB1B C9orf78 CAD CAMSAP2 CANX CAPZA1 CAPZB CAST CBX3 CCAR1 CCDC43 CCDC6 CCT8 CD44 CDC37 CDC73 CDCA2 CHAF1A CHD1 CHD4 CHORDC1 CIT CNOT12 CSDE1 CSRP1 CTNNA1 CTPS1 CTR9 CTTNBP2NL CWC22 DAXX DDX10 DDX6 DHX16 DHX29 DLGAP5 DNAAF2 DNAJB1 DNMBP DRG1 DYNC1LI2 EEF1B2 EHBP1L1 EIF2A EIF3A EIF3G EIF3J EIF4G1 EIF5A ENAH EPB41 EPB41L1 EPB41L2 ESYT1 ESYT2 EXOSC10 EZR FAM107B FAM50A FERMT2 FHOD1 FNBP4 FUS FXR1 G3BP1 G6PD GAK GCC2 GEMIN5 GMPS GOLGA3 GOLGA5 GPKOW GPRIN1 GSPT1 GTF3C4 GTF3C5 HACD3 HDGF HDLBP HEATR3 HIVEP1 HNRNPA1 HNRNPH3 HNRNPK HSPB1 HSPE1 IDH1 IFI16 IGBP1 IK ILF3 INF2 INPPL1 IPO5 ITGB1 JMJD1C JPT1 JUP KARS1 KIF11 KIF13A KIF14 KIF21A KIF23 KIF5B KLC1 KLC2 KMT2A KPNB1 KRT13 KRT18 KRT5 KRT6A KRT6B KRT6C KRT78 KTN1 LARP1 LIG1 LIMA1 LMNA LMO7 LPP LRRFIP1 LSM14A LYPLAL1 MAP4 MAP4K4 MAPRE2 MCM3AP MDC1 MEPCE MRTFB MTHFD1 MYO1E NAA50 NAP1L1 NAP1L4 NBN NCAPG NCBP3 NCK1 NEFH NHP2 NIBAN2 NKRF NOL11 NOM1 NONO NPM1 NUCLEOLIN NUDC NUDCD3 NUDT5 NUP153 NUP214 NUP50 NUP58 NUP62 OCIAD1 OSBPL8 PA2G4 PAF1 PALM2AKAP2 PARD3 PCDH7 PDCD5 PDHA1 PDS5A PGAM1 PGRMC2 PHACTR4 PIH1D1 PIP4K2C PLEKHA5 PLS3 PNN POM121 POM121C PPME1 PPP1CA PPP1CB PPP1CC PPP1R10 PPP1R12A PPP4R3A PRC1 PRDX1 PRIM2 PRP4K PRPF38B PSMA5 PSMC4 PSME3IP1 PTPN11 PTPN2 PUF60 PYM1 RAB11FIP5 RAB35 RACGAP1 RAI14 RANBP2 RANBP3 RANGAP1 RARS1 RBM17 RBM28 RBM33 RFC5 RGPD1 RGPD2 RGPD3 RGPD4 RGPD5 RGPD8 RHOC ROCK1 ROCK2 RPA1 RPAP3 RPL13 RPL14 RPL36A RPS21 RPS27L RPS6 RTN4 RUVBL1 S100A11 SAFB SART3 SCRIB SEC24A SEPTIN2 SEPTIN7 SEPTIN9 SETSIP SF3B1 SH2D4A SH3KBP1 SHCBP1 SKP1 SLAIN2 SLC3A2 SLK SMAP1 SNAP23 SNCA SNCG SNRPA1 SNRPC SOWAHC SPTAN1 SRP54 SRP68 SRRM1 SRSF9 SSB STAM STRAP STT3B SUGT1 SUPT20H SYAP1 TACC1 TACC2 TAF9 TAGLN2 TARS1 TES TFCP2 TIPRL TLN1 TMOD3 TMPO TOR1AIP1 TRIO TRIR TRMT6 TUBA3E TUFM TUFT1 TXNDC9 UBE2O UBP1 UBTF USP10 USP14 USP15 VAMP3 VAPA VAPB VARS1 VASP VCL WASHC2A WASHC2C WDHD1 WDR33 WDR44 YKT6 YLPM1 ZBTB9 ZC3H15 ZCCHC10 ZDHHC5 ZFR
